Paper: PMC6763969
Source: Rummagene, which extracts columns of genes from supplementary tables. Genes are given as human symbols even where the study used another organism, and not in the table's order.

Column: fphys-10-01218.nxml--Gene_symbol
Caption: manner in the rats subjected to RAP and in the human AF atrial samples (**Table 3**)  Rat ATR vs. Human AF; commonly regulated genesAARSD1ADSLASPNCOQ6FASTKD5GAPDHKCNJ2MAFKPFKPPPIDTcfe2aFLRT2FOXP1OS9PON2TMEM108CRTC3TRIM8ZMIZ1
Genes (18): ASPN, TMEM108, PFKP, PPID, TRIM8, FASTKD5, KCNJ2, FLRT2, FOXP1, OS9, COQ6, MAFK, ADSL, CRTC3, PON2, ZMIZ1, GAPDH, AARSD1
